Gene lists read by software from the paper's tables and supplementary files (Rummagene). Names were converted to human gene symbols, whatever the organism studied; row order is not kept.

Genes (9): FGF23 CD163 CRP IGFBP1 IGF1 SERPINE1 NCAM1 MMP9 KLKB1
Column: v1.xml-Table_2-Marker

Paper: PMC7031024
